Paper: PMC11165486
Source: Rummagene, which extracts columns of genes from supplementary tables. Genes are given as human symbols even where the study used another organism, and not in the table's order.

Column: ADVS-11-2310162-s005.pdf-2-Target
Genes (7): CD68 CD86 GAPDH IL6 MRC1 PECAM1 VEGFA
